Paper: PMC2825254
Gene lists read by software from the paper's tables and supplementary files (Rummagene). Names were converted to human gene symbols, whatever the organism studied; row order is not kept.

Column: pone.0009359.s001.xls-plate_2_beta_values_background-Symbol; pone.0009359.s002.xls-20090407_all_results_txt-Symbol
Caption: and 3 clear cell, using the Illumina GoldenGate Cancer Panel I [16] (see Supplemental **File S1**)  Methylation array probe annotations and associated methylation and gene expression data. List of probes and associated annotations (locus, gene, distance from transcription start, etc) for the Illumina bead array used to profile specimens. Observed methylation values (β-values) for each probe and specimen are recorded as are the gene expression levels (log base2 ratio) of the associated transcripts.(2.20 MB XLS)  Click here for additional data file
Genes (790): ABCA1 ABCB1 ABCB4 ABCC2 ABCC5 ABCG2 ABL1 ABL2 ABO ACTG2 ACVR1 ACVR1B ACVR1C ACVR2B ADAMTS12 ADCYAP1 ADGRE3 ADGRF5 AFDN AFF3 AFP AGTR1 AGXT AHR AIM2 AKT1 ALK ALOX12 ALPL AOC3 APBA1 APBA2 APC APOA1 APOC1 APOC2 APP AR ARAF AREG ARHGAP9 ARHGDIB ARNT ASB4 ASCL1 ASCL2 ATP10A AXIN1 AXL B3GALT5 BAX BCAM BCAP31 BCL2A1 BCL2L2 BCL3 BCL6 BCR BDNF BGN BIRC5 BLK BMP2 BMP3 BMP4 BMP6 BMPR1A BMPR2 BRCA1 BSG BTK C4B CADM1 CADM4 CALCA CAPG CASP10 CASP2 CASP3 CASP6 CASP8 CAV1 CAV2 CAVIN3 CCKAR CCKBR CCL3 CCN2 CCNA1 CCNC CCND1 CCND2 CCND3 CCNE1 CCR5 CD1A CD2 CD34 CD40 CD44 CD81 CD82 CD86 CD9 CDC25B CDH1 CDH11 CDH13 CDH17 CDH3 CDK10 CDK16 CDK2 CDK6 CDKN1A CDKN1B CDKN1C CDKN2A CDKN2B CEACAM1 CEBPA CFTR CHD2 CHFR CHGA CHI3L2 CLDN4 CLK1 COL18A1 COL1A1 COL1A2 COL4A3 COL6A1 COMT COPG2 CPA4 CPNE1 CREB1 CREBBP CRIP1 CRIPTO CRK CSF1 CSF1R CSF2 CSF3 CSF3R CSK CSTB CTAG1B CTAG2 CTLA4 CTNNA1 CTNNB1 CTSD CTSH CTSL CTTN CXCL8 CXCL9 CYP1A1 CYP1B1 CYP2E1 DAB2 DAB2IP DAPK1 DCC DCN DDB2 DDIT3 DDR1 DDR2 DES DHCR24 DIO3 DIRAS3 DKC1 DLC1 DLG3 DLK1 DLL1 DMP1 DNAJC15 DNASE1L1 DNMT1 DNMT3B DSC2 DSG1 DSP DST DUSP4 E2F3 E2F5 EDN1 EDNRB EFNA1 EFNB1 EFNB3 EGF EGFR EGR4 EIF2AK2 ELK1 ELK3 ELL ENC1 EPHA1 EPHA2 EPHA3 EPHA5 EPHA7 EPHA8 EPHB1 EPHB2 EPHB3 EPHB4 EPHB6 EPHX1 EPM2A EPO EPS8 ERBB2 ERBB3 ERBB4 ERCC1 ERCC3 ERCC6 ERG ERGIC3 ERN1 ESR1 ESR2 ETS1 ETS2 ETV1 ETV6 EVI2A EXT1 EYA4 F2R FABP3 FANCA FANCE FANCF FANCG FAS FASTK FER FES FGF1 FGF12 FGF2 FGF3 FGF5 FGF6 FGF7 FGF8 FGF9 FGFR1 FGFR2 FGFR3 FGFR4 FGR FHIT FHL1 FLI1 FLT1 FLT3 FLT4 FMR1 FN1 FOLR1 FOSL2 FRK FRZB FYN FZD7 FZD9 G6PD GABRA5 GABRB3 GABRG3 GADD45A GALR1 GAS1 GAS7 GATA6 GDF10 GFAP GFI1 GJB2 GLA GLI2 GLI3 GML GNAS GNG7 GNMT GP1BB GPATCH3 GPC3 GPX1 GPX3 GRB10 GRB7 GRPR GSTM1 GSTM2 GSTP1 GUCY2D GUCY2F HBEGF HCK HDAC1 HDAC11 HDAC5 HDAC6 HDAC7 HDAC9 HFE HGF HHIP HIC1 HIC2 HIF1A HLA-DOA HLA-DOB HLA-DPA1 HLA-DPB1 HLA-DQA2 HLA-DRA HLA-F HLF HLTF HOXA11 HOXA5 HOXA9 HOXB13 HOXB2 HOXC6 HPN HPSE HS3ST2 HSD17B12 HSPA2 HTR1B HTR2A IAPP ICA1 ICAM1 ID1 IFNG IFNGR1 IFNGR2 IGF1 IGF1R IGF2 IGF2R IGFBP1 IGFBP2 IGFBP3 IGFBP5 IGFBP6 IGFBP7 IHH IKZF1 IL10 IL11 IL12A IL12B IL13 IL16 IL17RB IL18BP IL1A IL1B IL1RN IL2 IL3 IL4 IL6 IMPACT INHA INS INSR IRAK1 IRAK3 IRF5 IRF7 ISL1 ITGA2 ITGA6 ITGB1 ITGB4 ITK ITPR2 ITPR3 JAG1 JAG2 JAK2 JAK3 JUNB KCNK4 KCNQ1 KDR KDSR KIT KLF5 KLK10 KLK11 KRAS KRT1 KRT13 KRT5 L1CAM LAMB1 LAMC1 LAT LCK LCN2 LEFTY2 LIF LIG3 LIG4 LIMK1 LMO1 LMO2 LMTK1 LMTK2 LOX LRP2 LRRC32 LRRK1 LTA LTB4R LYN MAD2L1 MAF MAGEA1 MAGEC3 MAGEL2 MALT1 MAP2K6 MAP3K1 MAP3K8 MAP3K9 MAPK10 MAPK12 MAPK14 MAPK4 MAPK9 MAS1 MATK MBD2 MC2R MCAM MCC MCF2 MCM2 MCM6 MECOM MECP2 MEST MET MFAP4 MGMT MKRN3 MLF1 MLH1 MLH3 MLLT3 MLLT6 MME MMP1 MMP10 MMP14 MMP19 MMP2 MMP3 MMP7 MMP8 MMP9 MOS MPL MPO MSH2 MSH3 MST1R MT1A MTA1 MUC1 MUSK MXI1 MYB MYBL2 MYCL MYCN MYH11 MYLK MYOD1 NAT2 NBL1 NDN NEFL NEO1 NES NEU1 NFKB1 NFKB2 NGF NGFR NID1 NKX3-1 NNAT NOD2 NOS2 NOS3 NOTCH1 NOTCH2 NOTCH3 NOTCH4 NPR2 NPY NQO1 NR2F6 NRAS NRG1 NTRK1 NTRK2 NTRK3 NTSR1 NUCLEOLIN OAT ODC1 OGG1 ONECUT2 OPCML OSM P2RX7 PADI4 PALM2AKAP2 PARM1 PARP1 PAX6 PCDH1 PDE1B PDGFA PDGFB PDGFRA PDGFRB PDX1 PECAM1 PEG10 PEG3 PENK PGF PGR PHLDA2 PI3 PIK3R1 PITX2 PKD2 PLA2G2A PLAAT1 PLAGL1 PLAT PLAU PLAUR PLG PLS3 PLSCR3 PLXDC1 PLXDC2 PMP22 PODXL POMC PPARD PPARG PPAT PPP2R1B PRDM2 PRKAR1A PROK2 PROM1 PRSS1 PRSS50 PRSS8 PSCA PSIP1 PTCH1 PTCH2 PTEN PTGS1 PTGS2 PTH1R PTHLH PTK2 PTK2B PTK6 PTK7 PTPN6 PTPRF PTPRG PTPRH PTPRO PURA PXN PYCARD RAB32 RAD50 RAD54B RAF1 RAN RAP1A RARA RARB RARRES1 RASA1 RASGRF1 RASSF1 RBL2 RBP1 RET RHOC RHOH RIPK1 RIPK2 RIPK3 RIPK4 ROR1 ROR2 RRAS RUNX1T1 RUNX3 RYK S100A12 S100A2 S100A4 SCGB3A1 SEMA3A SEMA3B SEMA3C SEMA3F SEPTIN5 SEPTIN9 SERPINA5 SERPINB2 SERPINB5 SERPINE1 SEZ6L SFN SFRP1 SFTPA1 SFTPB SFTPC SFTPD SGCE SH3BP2 SHB SHH SIN3B SIRPA SKI SLC14A1 SLC22A2 SLC22A3 SLC5A5 SLC5A8 SLC67A1 SLC6A8 SLIT2 SMAD2 SMAD4 SMARCA4 SMARCB1 SMO SNCG SNRPN SNURF SOD3 SOX1 SOX17 SOX2 SPARC SPDEF SPI1 SPP1 SRC SRPK3 ST6GAL1 STAT5A STK11 SYK TAL1 TBX1 TCF4 TCF7L2 TDG TEK TERT TES TESK2 TFAP2C TFDP1 TFE3 TFF1 TFF2 TFPI2 TFRC TGFA TGFB1 TGFB2 TGFB3 TGFBI TGFBR3 THBS1 THBS2 THPO THY1 TIAM1 TIE1 TIMP1 TIMP2 TIMP3 TJP1 TJP2 TK1 TM7SF3 TMEFF1 TMEFF2 TMEM63A TMPRSS4 TNC TNF TNFRSF10A TNFRSF10B TNFRSF10C TNFRSF10D TNFRSF1A TNFRSF1B TNFSF10 TNFSF8 TNK1 TP73 TRAF4 TRDMT1 TRIM29 TRIP6 TRPM5 TSC2 TSG101 TUBB3 TUSC3 TWIST1 TYK2 TYRO3 UBA52 UGT1A1 UGT1A7 UNG USP29 VAMP7 VAMP8 VAV1 VAV2 VBP1 VCAN VEGFB VIM WEE1 WNT1 WNT10B WNT2 WNT2B WNT5A WNT8B WRN WT1 XIAP XPC XRCC1 XRCC2 YES1 ZAP70 ZIM2 ZIM3 ZMYND10 ZNF215 ZNF264 ZP3

Column: pone.0009359.s003.xls-Sheet1-Extended_Table_4A_Endometrioid_versus_serous_tumors_FDR_0_1
Caption: S3 for extent of overlap between CpG sites and genes across lists, and Supplemental **File S3**  CpG island information and distance from the transcription start site of probes with differential methylation between tumor histologies.(0.06 MB XLS)  Click here for additional data file
Genes (56): ABCC2 ADCYAP1 AGXT ASB4 BLK CAVIN3 CCND2 CD40 CEBPA COMT DCC DLK1 DNAJC15 ESR1 EYA4 FABP3 FGF2 FGF7 FGFR3 GP1BB GSTM2 GUCY2D HLA-DRA HOXC6 HPN HTR1B IGF1 IL1RN ISL1 JAK3 LMO2 MCC MLF1 MOS NEFL NOTCH4 NTSR1 P2RX7 PECAM1 PENK PI3 PYCARD RARA SERPINA5 SPARC SPDEF SRC TCF4 TERT THBS2 THY1 TMEFF2 TNFSF10 TRIP6 WT1 ZNF264
